Paper: PMC9393387
Gene lists read by software from the paper's tables and supplementary files (Rummagene). Names were converted to human gene symbols, whatever the organism studied; row order is not kept.

Column: fcvm-09-981010.nxml--Unnamed_2
Caption: of miRNAs provides clues to identifying the molecular mechanisms of KD-induced coronary artery lesions (**Table 1**)  Non-coding RNAs regulates vascular endothelial cell injury and maintain in KDIL6STTIMP3CTGFSMAD7MiR-324-5pCUEDC2BMPR1ATMEM9BMKK7SMAD6VEGF-A
Genes (9): CUEDC2, TIMP3, IL6ST, BMPR1A, MAP2K7, SMAD7, CCN2, SMAD6, TMEM9B
